Gene lists read by software from the paper's tables and supplementary files (Rummagene). Names were converted to human gene symbols, whatever the organism studied; row order is not kept.

Genes (5): ATP5PF, F2, F3, F5, F7
Column: 11831_2023_Article_9945.pdf-18-Table_5_Aquila_Optimizer_results_compared_with_other_NIOA

Genes (8): ATP5PF, F10, F2, F3, F5, F7, F8, F9
Column: 11831_2023_Article_9945.pdf-21-Table_6_Wilcoxon_Test_p-values_for_AO_vs_other_NIOA

Paper: PMC10245365
